Source: Rummagene, which extracts columns of genes from supplementary tables. Genes are given as human symbols even where the study used another organism, and not in the table's order.

Genes (10): ATP5PF, F10, F11, F12, F2, F3, F5, F7, F8, F9
Column: fpsyg-09-02518.nxml--Unnamed_0
Caption: Correlations, means, and standard deviations of the measures are presented in Table **2**  Correlations between the measured variables, scale/subscale means, and standard deviations for male and female participantsF2F3F4F5F6F7F8F9F10F11F12F13F14F15MMalSDMFel

Paper: PMC6315178
